Source: Rummagene, which extracts columns of genes from supplementary tables. Genes are given as human symbols even where the study used another organism, and not in the table's order.

Genes (5): C4A, HLA-DQA1, HLA-DQA2, HLA-DQB2, HLA-DRB1
Column: cimb-46-00731.nxml-Table_2-Gene

Paper: PMC11593307
